Paper: PMC5598250
Source: Rummagene, which extracts columns of genes from supplementary tables. Genes are given as human symbols even where the study used another organism, and not in the table's order.

Column: main.nxml--Primer
Caption: PCR master mix; Roche, Switzerland. The sequences of the used primers are shown in **Table 1**  Sequences of used qPCR primersGAPDHATF4BiPXBP-1sNoxaPP2AcTNF-αIP-10IRF-9ISG-15CREBc-JunSTAT1c-Myc
Genes (9): ATF4, CREB1, CXCL10, GAPDH, IRF9, JUN, MYC, PPP2CA, STAT1
